Paper: PMC5935601
Source: Rummagene, which extracts columns of genes from supplementary tables. Genes are given as human symbols even where the study used another organism, and not in the table's order.

Column: 40635_2018_177_MOESM2_ESM.docx-0-Substance_name
Caption: in accordance with their instructions for use. For each circulation, a total volume of **2**  Table S2. Inflammatory mediators included in the study. (DOCX 30 kb)
Genes (14): IL4 IRF6 IL17A SERPINE1 IL2 CCL2 C5 IL6R MIF IL3 IL6 C3 IL10 CXCL10
